Paper: PMC8936998
Source: Rummagene, which extracts columns of genes from supplementary tables. Genes are given as human symbols even where the study used another organism, and not in the table's order.

Column: v1.xml-Table_1-Gene_s
Genes (6): EDNRB, EGLN1, EPAS1, GUCY1A1, HMOX2, SENP1
